Gene lists read by software from the paper's tables and supplementary files (Rummagene). Names were converted to human gene symbols, whatever the organism studied; row order is not kept.

Genes (6): GLS EGFR BRAF ERBB2 DNMT1 VEGFA
Column: MCO2-6-e70127.nxml-TABLE_1-Target

Paper: PMC11885891
